Paper: PMC8199456
Gene lists read by software from the paper's tables and supplementary files (Rummagene). Names were converted to human gene symbols, whatever the organism studied; row order is not kept.

Column: ijms-22-05736.nxml--Exhaustion_Marker_Expressed_on_T_Cell
Caption: well-known coinhibitory molecules such as PD-L, CTLA-4, several other markers have been identified [151] (**Table 2**)  Markers of T cell exhaustion and their ligands on different cell types [145,150,151,152]PD-1CTLA-4TIM3LAG3TIGITVistaCD96BTLA-4CD160
Genes (6): CD160, CD96, CTLA4, HAVCR2, LAG3, TIGIT
